Paper: PMC11136726
Gene lists read by software from the paper's tables and supplementary files (Rummagene). Names were converted to human gene symbols, whatever the organism studied; row order is not kept.

Column: 415_2024_Article_12319.nxml-Table_1-Gene
Genes (7): DNA2, DNM2, GDAP1, MFN2, PDHA1, SDHA, UCHL1

Column: 415_2024_Article_12319.nxml-Table_2-Gene
Genes (7): DARS2, ETFDH, GDAP1, NDUFS6, SACS, SPG7, UCHL1

Column: 415_2024_12319_MOESM1_ESM.docx-0-AARS2
Genes (32): ABAT, ABCB7, ACAD9, ACO2, AFG3L2, AGK, AIFM1, ANO10, APTX, ATAD3A, ATP5F1D, BOLA3, BTD, C1QBP, CA5A, CARS2, CHCHD10, CLP1, CLPB, CLPP, COA6, COA7, COA8, COQ2, COQ4, COQ6, COQ7, COQ8A, COQ8B, COQ9, MICOS13, MTRFR

Column: 415_2024_12319_MOESM1_ESM.docx-0-COX14
Genes (31): COX20, COX6A1, COX7B, CYC1, DARS2, DLAT, DLD, DNA2, DNAJC19, DNM1L, DNM2, EARS2, ECHS1, ELAC2, ETFDH, ETHE1, FARS2, FBXL4, FDX2, FDXR, FH, FIG4, FLAD1, FOLR1, FOXRED1, GDAP1, GFER, GFM1, GFM2, GLRX5, GTPBP3

Column: 415_2024_12319_MOESM1_ESM.docx-0-HARS2
Genes (32): HCCS, HIBCH, HLCS, HSD17B10, HSPD1, HTRA2, IARS2, IBA57, ISCA1, ISCA2, ISCU, KARS1, LARS2, LIAS, LIPT1, LIPT2, LONP1, LRPPRC, LYRM7, MARS2, MDH2, MECR, MFF, MFN2, MGME1, MICU1, MIPEP, MPC1, MRPL3, MRPL44, MRPS2, MRPS22

Column: 415_2024_12319_MOESM1_ESM.docx-0-MRPS34
Genes (32): COXFA4, MSTO1, MTFMT, MTO1, MTPAP, NADK2, NARS2, NAXE, NDUFA1, NDUFA6, NDUFA9, NDUFAF2, NDUFAF5, NDUFAF6, NDUFAF8, NDUFB11, NDUFB3, NDUFB8, NDUFS6, NDUFV2, NFU1, OPA1, OPA3, PARS2, PC, PDHA1, PDHB, PDHX, PDK3, PDP1, PDSS1, PDSS2

Column: 415_2024_12319_MOESM1_ESM.docx-0-PET100
Genes (32): PMPCA, PMPCB, PNPLA8, PNPT1, POLG, PPA2, PUS1, QRSL1, RARS2, RMND1, RNASEH1, RTN4IP1, SACS, SARS2, SDHA, SDHAF1, SDHD, SERAC1, SFXN4, SLC19A2, SLC19A3, SLC25A1, SLC25A12, SLC25A19, SLC25A26, SLC25A3, SLC25A32, SLC25A38, SLC25A42, SLC25A46, SORD, SPG7

Column: 415_2024_12319_MOESM1_ESM.docx-0-SURF1
Genes (18): TIMM50, TIMM8A, TMEM126B, TOP3A, TPK1, TRIT1, TRMT10C, TRMT5, TRMU, TRNT1, TSFM, TUFM, UCHL1, UQCC2, UQCRB, VARS2, WARS2, YARS2
